Paper: PMC7381958 (part 3 of 3)
Gene lists read by software from the paper's tables and supplementary files (Rummagene). Names were converted to human gene symbols, whatever the organism studied; row order is not kept.

Column: 2430846.f1.xlsx-Table_S2-Unnamed_3
Genes (62): DEUP1 TLR2 ABI2 ZSCAN23 TRIM40 TUBD1 HTR1A VPS4B TRIM38 AQP6 DDX21 LPAR3 USP31 GLIS1 UIMC1 HPS6 ANKRD55 MMP1 GPX8 STOML1 MYH9 ZDHHC21 UTP23 FGG CDH13 PPP1R12A PLEKHS1 SART3 TRIM6 CEP128 TSHR DCDC2B PCBP4 TIAM1 BBX MCCC1 TOR3A IL3RA SOAT1 CD200 SLC27A5 VMP1 DHX36 SCAMP2 PLCL2 METTL16 SLC36A4 NIPAL1 GRXCR2 GRN SRGAP1 TOR1AIP1 AREL1 WDPCP SRGAP2 SFTA2 MPZL3 CTLA4 VPS33A PJA2 SLC39A6 CD200R1

Column: 2430846.f1.xlsx-Table_S2-Unnamed_4
Genes (400): CHIT1 RNLS BTBD6 PAQR7 NPAS1 UBE2J1 PSMB10 XDH KLF17 PTGIR EVI5L S100A5 SPATA24 GPN1 HDAC9 CEP85 PGM2L1 SLC66A1 PTPN22 TCEANC2 KPTN PPARA ZNF891 NDUFS4 HRH4 KIDINS220 KIAA0586 ZNF583 POLD1 BDNF RMDN3 E2F8 PTGR2 FCSK ATG4C LEUTX GML PRTFDC1 ZNF621 ISM1 KCTD17 NDC80 ZFC3H1 SEC24B CDKN1A GTSF1L F3 LTN1 ENPP4 GDPD3 SUSD6 S100A1 F12 TMEM115 ERCC6 SLC17A3 FRMPD3 SLC7A7 CEP120 SUCNR1 PCIF1 STAB1 FETUB GUCY2C CHD1 MFAP3L RAPGEF1 GRAMD2A CDCA5 MRPS22 FNTA HIPK3 DRC2 TRAPPC6A TMEM126B IKBKB SCARA5 TMEM169 PAN3 ALDH1L1 DHRS7C DCAKD ZNF592 TOE1 RNF31 GTPBP8 FAM171B L3MBTL2 TTF2 KMT2A TMEM221 CDC45 RPL7L1 MTG2 CCDC90B VSTM2A CD3D OGDHL AFMID MTRR NFKB1 OTUD7B WDR72 MPRIP AKR7A2 DPY19L2 SLC4A9 VDR S100A2 ZC3H6 BIRC2 LAMB1 MBTPS1 HEPHL1 SHPK ZNHIT3 PIWIL1 WDFY3 DYNLT1 AMIGO3 USP5 HNMT AGXT2 STEAP4 SLC38A6 ODC1 NEDD4L RAB4A FSCN3 TLR9 PRAME CROT TAOK2 PCMTD2 ASPA TARS1 TBC1D14 ZNF48 GIGYF2 ADRA1A ENSA RASGEF1B BIRC6 CLUL1 DPPA2 BACH2 ENPP2 NPM2 NUDT16L1 PARP3 LPO PPM1J CD1D PRORP LURAP1L OLFML1 RPL4 CAD IQUB PDCD2 TSPAN19 SENP5 TNFRSF17 NPC1 AMBRA1 DECR1 ENPP7 CCDC112 PELO CLIP1 TAPBP MTMR11 UBXN8 ASB14 TAF9 RNF186 MIF4GD ZNF687 MAD2L1 DMGDH KDM1B MRM3 CLPB TMEM236 HECTD2 LPCAT3 PHETA2 ZAR1L BFAR CENATAC MRPL28 MCM10 UBE4B HAUS3 DIS3 DHX9 ZNF620 CCN5 RAD17 TMEM45B MRPL47 CCDC7 GGA3 SMIM43 KASH5 KCNJ11 N4BP2 DNA2 RFX5 PDE1C NDST2 FUT9 SSC5D NECAB2 CCDC78 RIOX2 ALKBH2 BHMT WASHC5 FHIP2A RINT1 TNS4 NFX1 GPR37 ATP4A TMEM184A SOD1 SLC25A23 MRPL43 MFSD11 BDKRB2 MAT1A BBS4 ETNK2 FEZ1 MAN2A1 PEX14 APTX TSPAN10 KIF17 QTMAN ARNT2 OXLD1 COLGALT2 DUSP22 ADAM12 EVA1A AAAS PRRG2 PREPL ZDHHC8 DRC4 PARVA FAM181A SH3GL3 TBX1 ETFBKMT CCKBR PRSS35 PGAP6 CHRNA6 IRF9 RRP1 STPG2 KLHDC8B CABP7 TDRD3 SALL2 UTP14A IFITM3 PON3 MRPL58 CDK20 GPRASP3 NOL4 CFAP58 RGS6 CAPRIN1 KCNK9 GOLPH3L SRBD1 MMACHC UBASH3A STON1 PALD1 CEP63 ARAP3 TRMU NUCB1 TMPRSS4 SLC19A3 CDC25A PLA2G2A STX12 FBXO40 RAMP1 RWDD2B RPL37A IDO1 KRT82 HAO2 TFCP2 EPHA3 PCCB ZHX3 ZNF750 BLTP3B ADAM22 DENND2D SLC35E3 PDE2A PARP9 OTULIN GJA5 DYNC2I1 CIART CDHR5 TMEM140 OTUD3 DHPS EPAS1 CDH16 GRAP2 KCNJ16 TROAP MINDY2 USP6NL LMTK2 TIMD4 MRPS18A BUB1B ELP6 PI3 ZNF551 ARHGEF26 ENTHD1 AKAP3 FANCD2OS DSC1 SLC14A2 LRRC47 ZNF513 CSF1R SNX13 ZNF606 TDRD1 CLU GTF2H4 LCN2 PATE2 MAN1B1 PRG2 MECR FAM234A MSR1 SLC35B4 LYSMD2 LRRD1 CCDC186 PIAS3 TPH2 REN NLRX1 WFDC2 ANKRD60 KDM3A CD101 CABS1 WDR89 ARID4A ARHGDIB TLR6 CCDC63 IDUA GNB1L KIF25 ZSCAN4 SKIL SSH2 MPHOSPH10 NUP62 ULK4 B3GLCT PRMT2 SELENBP1 ODAD3 DAD1 CD207 TCEAL9 B4GALT4 BMP3 ACOT12 XCR1 RABGGTB HHATL MAP2K1 PPP3CB ATP7B NMUR2 ANKRD33B
